Paper: PMC13574613
Source: Rummagene, which extracts columns of genes from supplementary tables. Genes are given as human symbols even where the study used another organism, and not in the table's order.

Column: v1.xml-TABLE_1-Enzyme
Genes (9): CPT1A, FASN, GLS, HK2, LDHA, PHGDH, PKM, SCD, SLC2A1
